Source: Rummagene, which extracts columns of genes from supplementary tables. Genes are given as human symbols even where the study used another organism, and not in the table's order.

Genes (6): CD274 CTLA4 EGFR ERBB2 ERBB3 VEGFA
Column: fphar-13-989461.nxml--Target
Caption: and has been approved as a first-line method for the treatment of advanced NSCLC (**Table 1**)  Antibodies currently approved or in development for NSCLCEGFRVEGFHER2HER3Trop-2CTLA-4PD-1PD-L1EGFR/MET

Paper: PMC9606217
